Gene lists read by software from the paper's tables and supplementary files (Rummagene). Names were converted to human gene symbols, whatever the organism studied; row order is not kept.

Genes (37): AIM2 ATG5 AZI2 BIRC3 CAMP CARD18 CARD6 CASP1 CASP10 CASP5 CASP8 CCL4 CXCL1 CXCL8 CYLD DDX3X HSP90B1 IFI16 IFIH1 IKBKE IL1B IRF7 ISG15 MAPK13 MAPK8 NLRP10 NLRX1 NOD2 POLR3B POLR3G PYCARD PYDC1 RIGI SUGT1 TAB1 TANK TRIM25
Column: srep22745.nxml--Symbol
Caption: cytosolic DNA sensing pathways rose up as well. All three pathways shared several components (**Table 2**)  NLR (A), RLR (B), cytoplasmic DNA-sensing (C) pathway components, and other inflammasome-related genes (D) that show upregulation in lesions (GW-PLvsPN)AIM2ATG5AZI2BIRC3CAMPCARD6CARD18CASP1CASP5CASP8CASP10CCL4CXCL1CYLDDDX3XDDX58HSP90B1IFI16IFIH1IKBKEIL1BIL8IRF7ISG15MAPK8MAPK13NLRP10NLRX1NOD24.3E + 08POLR3BPOLR3GPYCARD3.0PYDC1SUGT1TAB1TANKTRIM25

Genes (1517): A2ML1 AAMDC AASS ABCA12 ABCA5 ABCA6 ABCC1 ABHD17C ABHD5 ABHD6 ABI2 ABI3BP ACKR1 ACKR3 ACOT1 ACP3 ACP5 ACP7 ACRV1 ACSL1 ACSS1 ACTR1B ACVR2A ADAM23 ADAM33 ADAMDEC1 ADAP1 ADAP2 ADCY2 ADD3 ADGRA2 ADGRF1 ADH1B ADH7 ADRB2 AEBP1 AFAP1L2 AFF1 AGO4 AGR3 AHNAK AHNAK2 AIF1L AIM2 AKAP13 AKR1B10 AKR1B15 ALAD ALDH1A3 ALDH3A1 ALDOC ALOX12B ALOX15B AMMECR1 AMPD3 ANGPTL1 ANGPTL4 ANGPTL5 ANK2 ANKH ANKIB1 ANKRD10 ANKRD33B ANKRD36 ANKRD36B ANKRD50 ANO1 ANO6 ANO9 ANP32A AP1S3 AP2B1 AP2S1 APBB2 APCDD1 APOBEC3A APOBEC3B APOD APOE APOL1 APOL2 APOL6 APOOL APPBP2 AQP9 ARG1 ARHGAP12 ARHGAP26 ARHGAP40 ARHGEF10 ARHGEF28 ARHGEF7 ARID1B ARL1 ARL11 ARL6IP5 ARMCX1 ARSF AS3MT ASH1L ASPA ASPM ATF7 ATP11B ATP12A ATP13A4 ATP13A5 ATP1B1 ATP2B1 ATP2B4 ATP6V1B2 ATP6V1C2 AXIN2 B3GNT5 BAG1 BAIAP2L1 BAK1 BBOX1 BBS1 BBS2 BCAP29 BCL11B BCL2A1 BCL6 BDH1 BDKRB2 BEX5 BGN BHLHE41 BICRAL BRCA1 BRD10 BRD3 BRF2 BRI3 BTBD16 BTC C10orf67 C11orf52 C11orf68 C12orf56 C14orf132 C1QTNF9B C1orf21 C2orf68 C3 C3orf70 C5orf46 C6orf15 C7orf57 CA13 CA6 CAB39L CABLES1 CACNA1H CACNB1 CACNB4 CADM1 CALML3 CAMK2G CAMP CAP2 CAPN11 CARD14 CARD6 CARHSP1 CASC3 CASP10 CASP5 CAT CAV1 CAV2 CAVIN1 CBFA2T2 CBX6 CBX7 CCDC127 CCDC14 CCDC50 CCDC60 CCDC80 CCDC85C CCL20 CCL27 CCL3 CCL4 CCL8 CCN5 CCNB1 CCNB2 CCND1 CCNE1 CCNY CCR7 CCT5 CD1A CD2 CD207 CD248 CD274 CD276 CD36 CD59 CD63 CDC25C CDC42BPA CDC42EP4 CDC45 CDC6 CDCA7L CDH26 CDH3 CDHR1 CDKN3 CDON CDR2 CEACAM6 CELF2 CENPE CENPN CEP126 CES1 CFAP300 CFAP44 CFB CFD CFH CH25H CHAC1 CHAC2 CHI3L2 CHP2 CHRNA9 CIART CIMIP2B CIRBP CKAP2L CKB CLCA2 CLCN3 CLDN1 CLDN17 CLDN23 CLDN8 CLEC2A CLEC3B CLEC7A CLPX CLSPN CLSTN1 CLU CMKLR2 CMTM4 CNDP2 CNFN CNGA1 CNGB1 CNNM4 CNPY4 COBL COG5 COL12A1 COL17A1 COL1A1 COL1A2 COL21A1 COL6A1 COL6A2 COX19 COX7A1 CPA4 CPQ CPXM2 CRABP1 CRABP2 CRBN CREB5 CREBBP CREBL2 CRIM1 CRIP1 CRIP2 CRNN CROCC CRTAP CRTC3 CRY2 CSNK1A1 CST7 CSTA CSTPP1 CTDSP1 CTDSPL CTPS1 CTPS2 CTSB CTSC CTSF CTSK CTSL CUTA CWH43 CXCL1 CXCL10 CXCL11 CXCL12 CXCL13 CXCL14 CXCL17 CXCL8 CXCL9 CXCR1 CXCR2 CXCR4 CXCR6 CYB561A3 CYB5R2 CYB5R3 CYBB CYBRD1 CYP26B1 CYP2C18 CYP2E1 CYP2J2 CYP39A1 CYP3A5 CYP4B1 CYP4F12 CYP4F22 CYP4F8 CYRIB DAP DCAF16 DCAF4 DCAKD DCBLD2 DCN DCP1A DCT DCUN1D3 DDAH1 DDAH2 DDHD2 DDIAS DDX21 DDX60 DDX60L DEF8 DEFA6 DEFB4A DENND11 DENND2D DEPDC1B DHCR7 DHRS9 DIO2 DIP2C DIRAS2 DIRAS3 DIS3L DKK2 DKK3 DKK4 DLG2 DLGAP5 DMD DMTN DNAJB2 DNAJB4 DNAJC5 DNASE1L3 DNM1 DNMBP DNMT1 DOP1B DPT DPYSL2 DPYSL3 DSC2 DST DSTYK DTX3L DUOXA1 DUSP1 ECM2 EDIL3 EEF1G EEF2 EEF2K EFNA3 EFNA5 EFNB3 EGFR EHD2 EHF EID1 EIF4E EIF4EBP3 EIF6 ELF3 ELMO2 ELN ELOVL3 ELOVL5 EMX2 ENKUR ENTPD7 EPB41L2 EPB41L3 EPB41L4B EPGN EPHB6 EPHX3 EPN2 EPN3 EPOP EPPK1 ERBB4 EREG ERO1A ESPL1 ESPN ESYT2 ESYT3 ETHE1 ETV5 EXPH5 EYA2 F10 F12 F2R F3 FABP5 FAM107A FAM107B FAM110C FAM111B FAM117A FAM13A FAM153A FAM156A FAM162A FAM221A FAM234B FAM25A FAM3C FAM43A FAM43B FAM76A FASTKD1 FAXDC2 FBLN1 FBLN5 FBXL16 FBXL3 FBXO31 FBXO32 FBXO44 FBXO45 FBXO6 FBXW7 FCER1A FCGBP FCGR3A FCGRT FCHSD1 FFAR2 FGFBP2 FGGY FGL2 FHIP1B FIBIN FILIP1L FKBP5 FKBP9 FKBPL FLNB FLVCR2 FMO2 FN1 FNDC3A FNIP2 FOS FOSL1 FOXJ2 FOXN3 FOXO1 FOXQ1 FPR1 FPR3 FRMD4A FRMD8 FSTL1 FTO FURIN FUT2 FUT3 FUT8 FXR1 G6PD GAB2 GABRA4 GAL3ST4 GALE GALNT6 GALT GAN GART GAS1 GAS6 GATA3 GATM GBA1 GBA2 GBP1 GBP3 GBP4 GBP5 GBP6 GDA GDPD2 GDPD3 GFOD2 GFRA1 GGA2 GGH GJB2 GJB4 GJB6 GK GLB1L3 GLCCI1 GLG1 GLI3 GLT8D2 GM2A GNAL GNPTAB GNS GOPC GPC1 GPC2 GPM6B GPR155 GPR15LG GPR183 GPR68 GPRC5C GPX2 GSDMA GSR GSTA3 GSTM1 GSTM2 GSTM3 GSTM5 GSTT1 GTF3C1 GZMA GZMB H1-10 H2AX H2BC18 H2BC9 H3C1 H3C3 H6PD HACD3 HAL HAS3 HBEGF HECTD4 HELZ2 HEPHL1 HERC6 HGSNAT HHLA2 HIP1 HJURP HK2 HLA-DQB2 HLF HMGB3 HMMR HMOX1 HMOX2 HOPX HOXB7 HOXD11 HPGDS HPSE HS1BP3 HSD11B1 HSD17B13 HSPA14 HSPA1L HSPA2 HSPA4L HSPB3 HSPG2 HTR3A HYAL4 HYKK ID1 ID4 IDH3A IDO1 IDS IFI27 IFI44 IFI44L IFI6 IFIH1 IFIT1 IFIT3 IFIT5 IFITM1 IFNG IFT122 IFT27 IGFBP3 IGFBP5 IGFL1 IKBKE IL11RA IL16 IL17A IL17F IL17RE IL18 IL19 IL1B IL1RN IL20RA IL22RA2 IL23A IL26 IL34 IL4R IL7R IMMP2L INA INHBA INPP5A INPP5B INSIG2 INSR INSYN2A IRAK2 IRF2BP2 IRF7 IRS2 IRX3 ISG15 ISG20 ISLR ITGAM ITIH5 ITM2A ITM2C ITPKB ITPR2 ITPRID1 ITPRIPL2 IVL JADE2 JAG2 JAK1 JAM3 JDP2 JMJD7-PLA2G4B JPT1 JUNB JUND KANK1 KANSL1 KATNB1 KCNJ13 KCNJ15 KCNK6 KCTD12 KCTD20 KCTD4 KDM3B KDM5A KIAA0040 KIAA1143 KIAA1217 KIAA1671 KIF20B KIF23 KIF2C KIT KLF11 KLF13 KLF2 KLF4 KLF6 KLF8 KLF9 KLHDC10 KLHL12 KLHL24 KLK1 KLK10 KLK13 KLK6 KLK8 KLK9 KLRB1 KMT2A KPNA2 KREMEN2 KRT15 KRT16 KRT17 KRT31 KRT37 KRT6A KRT6B KRT6C KRT7 KRT73 KRT75 KRT77 KRT78 KRT79 KRTDAP KYNU LAIR2 LAMA5 LAMB2 LAMB4 LAMC1 LAMC2 LAMP3 LAMTOR4 LANCL1 LBH LCE3A LCE3C LCE3D LCE3E LCE5A LCN2 LDAF1 LDB1 LDLRAD3 LFNG LGALS1 LGI3 LGR4 LIF LMCD1 LNX1 LOX LPP LRATD1 LRG1 LRIG1 LRP4 LRRC20 LRRC8B LSP1 LTBP4 LTF LY6K LYAR LYN LYNX1 LYPD5 LYPD6B MAD2L1 MAF MAGED1 MAGED2 MAGEH1 MAGI1 MAMDC2 MAML2 MAN2A2 MANF MAP1B MAP1LC3A MAPK6 MAPRE3 MAPT MAT1A MBNL2 MCC MCF2L MDM4 ME1 MEAK7 MECP2 MEF2A MEGF6 MEGF9 MELK MET MFAP4 MFHAS1 MFSD2B MGST1 MIA MID1 MIGA1 MITF MKLN1 MLXIP MMP1 MMP12 MMP2 MMP28 MMP9 MOSPD2 MPC1 MPHOSPH6 MPHOSPH8 MPZL2 MPZL3 MRC2 MREG MRNIP MSMB MT1G MT1H MT1X MT4 MTF1 MTFR2 MTMR10 MTR MUCL1 MX1 MX2 MXD1 MXD4 MXRA5 MXRA7 MXRA8 MYADM MYCL MYEOV MYH14 MYH3 MYO5A NAALADL2 NAB1 NABP1 NAMPT NAV3 NCCRP1 NCOA7 NCOR2 NDC80 NDE1 NDFIP1 NDFIP2 NDRG4 NEK11 NENF NEO1 NEU2 NEURL1B NEUROD2 NF1 NFAT5 NFE2L3 NFIA NFIB NFIC NFIX NFKBIZ NID1 NINJ1 NINJ2 NIPAL1 NIPAL3 NISCH NLRP1 NLRX1 NME3 NOD2 NOP53 NPHP3 NPR2 NPR3 NPTN NPY1R NR1D1 NR3C1 NRBF2 NRBP2 NRG4 NRN1 NT5C3A NT5E NTM NTRK2 NUAK1 NUCKS1 NUMA1 OAS1 OAS2 OAS3 OASL OGA OLFM1 OLFM2 OLFML1 OLFML2A OLFML3 OMD OPTN ORAI1 ORAI3 OSBPL8 OTUB2 OTUD1 P4HB P4HTM PABIR1 PACC1 PAEP PALM2AKAP2 PAMR1 PARP14 PARP9 PCARE PCGF5 PCLAF PCM1 PCP4L1 PCSK2 PCYOX1 PDE4DIP PDGFC PDGFRA PDGFRB PDGFRL PDZD2 PER1 PER3 PFKFB2 PGAP1 PGLYRP4 PGM2 PHF3 PHLDB1 PHYHD1 PHYHIP PI3 PIGA PIK3C2G PIK3IP1 PIK3R1 PIM1 PIP4K2B PJA2 PJVK PKD1 PLA2G2F PLA2G3 PLA2G4D PLA2G4E PLAC1 PLAT PLAUR PLBD1 PLCD1 PLD1 PLD2 PLEC PLEK PLEKHA1 PLEKHG5 PLK2 PLLP PLPP1 PLPP3 PLSCR1 PLXNA2 PLXNA3 PMEPA1 PML PMP22 PNP PNRC1 POFUT2 POGZ POLB POLE2 POLR3G PON2 POSTN POU3F1 PPARA PPARD PPFIBP1 PPIF PPIL1 PPM1A PPM1M PPOX PPP1R12A PPP1R13L PPP1R16A PPP2R5C PRDM1 PRELID1 PRELID3B PRELP PREPL PRKAB2 PRKCB PRMT2 PRODH PRR11 PRSS22 PRSS27 PRSS53 PRSS8 PSAPL1 PSCA PSD3 PSG2 PSMB10 PTAFR PTAR1 PTER PTGDS PTGR3 PTK2B PTN PTPN14 PTPN21 PTPN22 PTPN3 PTPRE PTPRS PTPRU PUM2 PYDC1 PYGL QSOX2 R3HDM2 RAB11FIP3 RAB11FIP4 RAB31 RAB38 RAB5A RAB5IF RABGAP1L RABIF RAC2 RAET1E RAET1G RAET1L RAI14 RASA4 RASAL1 RASAL2 RBBP6 RBL2 RBM33 RBPJ RCC1 RCN3 RDH12 RDH16 RELL1 RERE RETREG1 RETREG2 RFX2 RGMB RGS1 RGS20 RHCG RHEBL1 RHEX RHOB RHOBTB3 RHOC RHOT1 RIGI RNASE4 RND1 RNF222 RNF24 ROR2 RORA RORC RPL10 RPL13 RPL15 RPL17 RPL18 RPL3 RPL30 RPL31 RPL34 RPL36A RPL37 RPL7 RPL8 RPL9 RPLP1 RPS11 RPS20 RPS3A RPS4X RPS4Y1 RPS6KA4 RPS8 RRAS RRM2 RSAD2 RTL10 RTN4 RTP4 RUFY3 RXRA RYBP S100A12 S100A2 S100A3 S100A7 S100A7A S100A8 S100A9 S100P SAA1 SACK1A SACK1D SAMD9 SAMSN1 SAP30L SASS6 SAV1 SBF2 SCAP SCARA5 SCARB1 SCARB2 SCD SCEL SCNN1D SCO2 SDC2 SDC4 SDR9C7 SELENOM SELENOP SEMA4B SERPINA1 SERPINA12 SERPINA3 SERPINA9 SERPINB1 SERPINB13 SERPINB3 SERPINB4 SERPINB7 SERPINB9 SERPINF1 SERPINH1 SESN2 SFXN3 SGCA SGCE SGK1 SGK2 SGO1 SGO2 SGPP1 SH2D4A SH3BGRL2 SH3BP2 SH3KBP1 SH3YL1 SHOC1 SIK1 SKI SLAMF7 SLC12A2 SLC12A7 SLC15A1 SLC16A10 SLC16A5 SLC16A6 SLC18A2 SLC22A5 SLC23A2 SLC25A29 SLC25A36 SLC26A2 SLC26A9 SLC27A1 SLC27A3 SLC27A4 SLC28A3 SLC29A1 SLC2A4RG SLC2A9 SLC35B2 SLC39A6 SLC47A1 SLC48A1 SLC5A1 SLC66A3 SLC6A14 SLC7A11 SLC7A5 SLC8A1 SLCO3A1 SLITRK6 SMAD3 SMAD4 SMC4 SMO SMOX SMPD3 SNCG SNRK SNRPN SNX1 SNX18 SNX20 SNX29 SOD2 SOD3 SORBS1 SORBS3 SOX4 SOX6 SOX7 SP110 SP3 SPACA4 SPAG1 SPAG5 SPARC SPARCL1 SPATA13 SPATA18 SPATA7 SPATS2 SPC25 SPIN4 SPON1 SPON2 SPOP SPP1 SPRR1A SPRR1B SPRR2A SPRR2B SPRR2D SPRR2E SPRR2F SPRR2G SPRR3 SPRR4 SPRY1 SPSB1 SPTBN1 SPTLC2 SQLE SRD5A3 SRGAP2 SRGAP3 SRGN SRXN1 SSPN ST6GAL1 ST6GALNAC1 ST6GALNAC2 ST7L STAR STARD13 STARD4 STAT1 STAT2 STAT3 STEAP4 STS STXBP6 SUCO SUN1 SYNE1 SYNE2 SYNGR1 SYT8 TAC1 TACC1 TACC2 TAF3 TBC1D4 TBC1D5 TC2N TCAF2 TCEAL1 TCF12 TCF4 TCF7L2 TCN1 TCTN2 TDP2 TEF TENT5A TFDP2 TGFA TGFBI TGFBR2 TGFBR3 TGM1 TGM3 TGM6 TGOLN2 THAP12 THUMPD1 TIFAB TIGAR TIMP1 TIMP2 TIMP3 TINCR TLE4 TLE5 TLN1 TLR2 TM4SF1 TM4SF19 TMC5 TMEM109 TMEM165 TMEM171 TMEM245 TMEM43 TMEM45B TMEM67 TMEM86A TMPRSS11D TMPRSS4 TMSB15B TMT1A TNFRSF19 TNFRSF21 TNFRSF25 TNFSF10 TNFSF12 TNIP3 TNNC1 TNNT1 TNNT2 TNS1 TNS4 TOB2 TOM1L2 TOP1 TOP6BL TP53I11 TPI1 TPPP TPSB2 TPX2 TRAK2 TRAPPC6A TREM1 TREX2 TRIM21 TRIM22 TRIM35 TRIM8 TROAP TRPV3 TSC22D1 TSC22D3 TSGA10 TSHZ1 TSKU TSLP TSPAN6 TSPAN7 TSPAN8 TSPYL2 TTC21B TTC38 TTC39A TTC39B TTK TUB TULP3 TUT4 TWF1 TXNIP TYMP TYSND1 UBA6 UBE2C UBE2F UBE2L6 UBR4 UGCG UGT1A7 UGT1A8 UGT3A2 ULBP2 UNC93A UPP1 USP12 USP18 USP31 USP38 USP54 UST UTRN VASN VGLL3 VIM VNN1 VPS13C VPS26B VPS36 VSIG10 VSIG10L VSNL1 VWA5A WARS1 WBP2 WDR53 WEE1 WFDC12 WFS1 WLS WNK1 WNT2 WNT5A WNT7B XAF1 XDH XG XKRX XPC YOD1 ZBTB16 ZBTB20 ZBTB33 ZBTB38 ZBTB4 ZBTB44 ZC3H12A ZC3H13 ZCCHC14 ZCCHC24 ZDHHC1 ZDHHC13 ZDHHC21 ZDHHC9 ZFP36L1 ZFP36L2 ZFTRAF1 ZFYVE21 ZKSCAN1 ZNF12 ZNF14 ZNF140 ZNF160 ZNF211 ZNF260 ZNF273 ZNF274 ZNF292 ZNF302 ZNF32 ZNF320 ZNF331 ZNF33A ZNF33B ZNF347 ZNF358 ZNF395 ZNF415 ZNF43 ZNF439 ZNF461 ZNF486 ZNF493 ZNF519 ZNF528 ZNF544 ZNF549 ZNF566 ZNF573 ZNF599 ZNF607 ZNF626 ZNF652 ZNF677 ZNF703 ZNF704 ZNF718 ZNF763 ZNF766 ZNF790 ZNF83 ZNF862 ZNF880 ZNF91 ZSCAN18 ZSCAN31 ZSWIM4 ZWILCH ZXDB ZYG11B
Column: srep22745-s6.xls-b-Table_S5_DAVID_analysis_results_with_the_intersect_genes_from_comparisons_of_our_data_SG_with_Li_et_al_RNAseq_study_full_thickness_biopsies
Caption: Supplementary dataset 5

Genes (975): AAGAB AARS1 ABCD3 ABLIM1 ACACA ACAD8 ACOT7 ACTR1A ACTR3 ACY1 ADCK1 ADGRG1 ADGRG6 ADGRL2 ADIPOR1 ADIPOR2 ADNP ADNP2 AFDN AFG1L AFTPH AGA AGPAT4 AGTRAP AHR AIF1 AIG1 AJUBA AK1 AK4 ALG13 ALG14 ALOXE3 ALPK1 AMOTL1 AMPD2 ANGPT2 ANK3 ANKRD13C ANTXR1 ANXA3 ANXA7 ANXA9 AP1B1 AP4B1 APC APIP APOC4 APOL4 ARAP2 ARFIP1 ARG2 ARHGAP19 ARHGAP32 ARHGEF18 ARHGEF26 ARID1A ARID5B ARL4D ARL6IP6 ARMC10 ARPC4-TTLL3 ARRDC1 ARRDC2 ASL ATF6 ATG12 ATG4A ATG9B ATL2 ATOSA ATP2C1 ATP5MK ATP6AP1 ATP6V0B ATP6V1G1 ATP6V1H ATR ATRN ATXN1 ATXN7 AURKC B9D1 BACH1 BAP1 BARD1 BAZ2B BCKDHA BCKDK BCL11A BCL2L1 BCL2L13 BCL9 BCO2 BDNF BLZF1 BMPR2 BORA BPIFC BRMS1L BRWD3 BTBD3 BTBD7 BTF3 BTG1 BTN3A1 C14orf119 C17orf67 C1QC C1RL C1orf54 C21orf91 C4orf33 C4orf46 C6orf132 C8orf44-SGK3 CA12 CA2 CAPN1 CARD18 CASP1 CASP14 CASP8 CBR3 CBR4 CBX5 CC2D1B CCAR1 CCDC18 CCDC69 CCDC9 CCL13 CCND3 CD109 CD14 CD2BP2 CD4 CD47 CD68 CDC42 CDC42EP3 CDC50A CDK2 CDK2AP1 CDK5RAP1 CDK6 CEACAM5 CEBPG CELF1 CENPB CEP104 CEP112 CERS3 CFLAR CHD3 CHD9 CHI3L1 CHSY1 CHURC1-FNTB CIAPIN1 CIC CISD2 CLDN7 CLIP1 CLOCK CMAS CNEP1R1 CNIH4 CNN3 CNPPD1 CNST CNTROB COL14A1 COL18A1 COL27A1 COL3A1 COL5A1 COL5A3 COL6A3 COMMD2 COQ7 COQ8A COX15 CPEB4 CPNE3 CPPED1 CPT1C CREB1 CREBZF CREG1 CREM CRISP3 CROT CRYL1 CSF1R CSGALNACT1 CTBP2 CTDSP2 CTH CTNND1 CTNS CTSA CTSD CUL2 CUL4B CXADR CYB5B CYBC1 CYLD CYP4F2 DAAM1 DCTN5 DCUN1D1 DDX11 DDX17 DDX39B DDX3Y DDX5 DDX51 DENND4B DERL1 DHRS4 DHRS4L2 DHX15 DIP2A DNAJA2 DNAJB11 DNAJC15 DNAJC24 DNAJC27 DNAJC3 DNASE1L2 DNPEP DOCK8 DOCK9 DSE DUSP11 DUSP18 DVL1 DYNLL1 E2F6 EAF2 ECHDC1 EDEM2 EEA1 EIF1AX EIF1AY EIF2B1 EIF4G3 EIF5B ELF5 ELK3 ELK4 ELMOD2 ELOC ELOVL4 EMB EMC1 ENDOU EP400 EPB41L5 EPG5 EPHA4 EPM2AIP1 EPS8L1 ERCC1 ERMARD ERP44 ERV3-1 ETFBKMT ETNK1 ETV7 EVI5 EXOC3 F13A1 F2RL1 FAM217B FAM91A1 FANCB FANCF FAR1 FAT2 FBL FBXO11 FBXW11 FBXW2 FCHO2 FECH FEN1 FETUB FGFR3 FHL3 FIGNL1 FIRRM FIZ1 FKBP15 FLII FLRT3 FMOD FOSL2 FPGT FRMPD1 FXN FXYD5 FXYD6-FXYD2 G3BP2 GABPA GALK2 GAS2L1 GCC1 GEMIN4 GFM1 GHITM GID8 GLMP GLUL GMNN GNAI3 GNB4 GNPNAT1 GOLGA4 GPR137B GPSM1 GPX3 GRAMD1C GRB2 GRHL1 GSK3B GSPT1 GTF2E1 GTPBP2 GUK1 GULP1 H1-1 H2BC11 H4C16 HARBI1 HARS1 HAUS7 HBA2 HBB HCAR3 HDAC1 HDAC7 HEATR5A HELZ HENMT1 HERC3 HERPUD2 HIF1AN HIVEP2 HIVEP3 HLA-DRB1 HLA-DRB5 HM13 HMGB1 HMGCR HMGN3 HMGN5 HNRNPA3 HNRNPD HNRNPDL HNRNPF HNRNPL HNRNPU HNRNPUL1 HNRNPUL2 HOMER2 HPF1 HSD17B2 HSPA13 HSPA4 HSPA5 HTATIP2 HYOU1 ID3 IDE IFIT2 IFITM10 IFRD1 IGF1R IGIP IGSF8 IKZF2 IL1RAP IL33 IL36A IL36B IL36G IL36RN IL37 IL7 ILRUN INO80B INPP4B INTS13 INTU IPPK IRAK4 ITGA2 ITGAV JAG1 JMJD7 JMY JRK JRKL KCTD18 KDF1 KHNYN KIAA0513 KLF5 KLHL21 KLHL42 KLHL8 KLK11 KNSTRN KPNA4 KRI1 LAMA3 LAMB1 LAMP2 LARP1 LARS1 LASP1 LCE2D LENG9 LIMA1 LIMD1 LINS1 LIPA LIPM LMO7 LNPK LPXN LRP10 LRPPRC LRRC61 LRRFIP2 LRTOMT LSS LST1 LUC7L2 LY75-CD302 LY86 LYSMD4 LYST LZTR1 MAFB MAN1A1 MAN2A1 MANSC1 MAP1LC3B MAP3K14 MAPK14 MAPK3 MAPK8 MAPKBP1 MAPRE1 MARCHF5 MAST4 MBD4 MCL1 MCTS1 MDM2 MECOM MED1 MEMO1 METTL8 MFSD8 MGME1 MIA2 MICAL2 MICOS10-NBL1 MIEN1 MINDY2 MINK1 MINPP1 MIS18BP1 MKNK1 MLH3 MMP14 MMP19 MNMIP1 MOSPD1 MPHOSPH10 MPI MPRIP MPV17L2 MRFAP1L1 MRPL19 MRPL30 MRPL35 MRPL42 MRPS33 MRS2 MSH3 MSL1 MSTO1 MTBP MTCH2 MTMR6 MTMR9 MTO1 MYDGF MYL12B MYZAP N4BP1 NAA50 NADSYN1 NANS NAPG NASP NBPF10 NCF2 NCK1 NCOA4 NDP NDUFC1 NDUFC2 NDUFS7 NES NFATC3 NIPA2 NIPAL2 NLRP10 NME2 NNMT NOP14 NOP56 NOTCH3 NQO1 NR1I3 NR2C2 NRM NSF NUB1 NUBP2 NUDT4 NUP43 NVL OCLN ODF2 OPA3 ORMDL2 OSBPL6 OTULIN P2RY11 PADI1 PAFAH1B1 PAG1 PAIP2 PAK2 PAN3 PANK1 PAQR5 PARP4 PARPBP PATJ PCCB PCDH1 PCDH7 PCID2 PDHB PDIA3 PDIA6 PDK1 PDP2 PDXK PEDS1-UBE2V1 PGAM2 PGAP2 PGD PGGT1B PGK1 PHACTR4 PHC2 PHC3 PHF10 PHF20L1 PHIP PHYKPL PI4K2A PIGO PIK3C3 PISD PLA2G7 PLAAT4 PLAGL2 PLCG1 PLCG2 PLGRKT PLIN5 PLS1 PM20D2 PNLIPRP3 PNO1 PNPLA1 POF1B POGK PON1 PPFIBP2 PPIB PPIC PPIG PPP1CB PPP1R21 PPP2CA PPP2R1B PPP2R2A PPP2R3A PPP2R5A PPP2R5E PPT2 PRKD3 PROCR PRORP PRPF38B PRPF40A PRR9 PRRC2B PRRC2C PSMA4 PSMA6 PSMB5 PSMC5 PSMD1 PSMD2 PSMD3 PSMD7 PTP4A2 PTPN6 PTPRB PUM1 PURA PUSL1 PWWP2A QKI QRICH1 QSOX1 QTRT2 R3HCC1L RAB18 RAB1A RAB24 RAB29 RAB3GAP2 RAB4A RAB6A RABEP1 RAD23A RAD54L2 RASSF1 RASSF5 RAVER1 RBBP4 RBBP7 RBBP9 RBFOX2 RBM25 RBM26 RBM4 RBM41 RBM47 RBM8A RBMX RCBTB2 REEP3 REEP4 RELCH RER1 RGL1 RGS12 RGS14 RIDA RIF1 RIN1 RIOX2 RIPK1 RLIG1 RMDN1 RMDN2 RMND5A RNASEH2C RNF111 RNF139 RNF141 RNF2 RNF223 RNF31 RNF4 RNPS1 RPA1 RPIA RPL12 RPL35A RPL7A RPLP2 RPRD1A RPS10-NUDT3 RPS19 RPS23 RPS7 RPTN RRBP1 RRP1B RRP7A RSBN1L RTCA RUNDC1 SAMD15 SAMHD1 SAPCD1 SAR1A SBNO1 SCAF11 SCARA3 SCLT1 SCLY SCNN1G SCYL2 SDR42E1 SEC11C SEC14L1 SEC14L2 SEC23B SEC61A1 SECISBP2 SEL1L SELENOI SENP6 SEPTIN10 SERP1 SERPINB5 SERPINB6 SETD2 SETD9 SETX SF3B3 SFI1 SFRP2 SFXN5 SGMS1 SGPL1 SH3D19 SH3GLB1 SH3RF2 SIAH1 SIPA1L2 SKAP2 SLA SLC11A2 SLC19A2 SLC19A3 SLC25A37 SLC25A44 SLC35A4 SLC35D1 SLC35D4 SLC35F6 SLC38A1 SLC4A11 SLC68A1 SLC6A6 SLC71A1 SLC7A8 SLCO2A1 SLFN5 SMAD1 SMAD2 SMAD5 SMARCD1 SMC1A SMC5 SMG1 SMIM13 SMIM14 SMPD1 SMPDL3B SNAP29 SNRNP70 SNTB2 SNX13 SNX24 SOS2 SPAG17 SPATA6L SPHK1 SPICE1 SPIDR SPINK6 SPINK7 SPNS2 SPOUT1 SREBF2 SRGAP2B SRP68 SRPK2 SRRM2 SRSF6 SS18 SSR1 SSX1 STAM2 STARD10 STEAP1B STEAP3 STK17B STMN2 STN1 STPG1 STX12 STX4 SUDS3 SUMO3 SUPT7L SURF4 SUZ12 SYK SYNCRIP SYTL1 TAGLN3 TANC1 TANGO6 TANK TASOR TBL1X TBL1XR1 TCEAL9 TCF3 TCP11L2 TET2 TEX2 TFAP2A TGIF1 THAP9 THOC2 THSD4 THTPA TIA1 TIAL1 TIAM1 TIMCC TIMM17A TIPIN TM7SF2 TM7SF3 TM9SF3 TM9SF4 TMCC1 TMED10 TMED5 TMEM123 TMEM125 TMEM167A TMEM168 TMEM183A TMEM184C TMEM185A TMEM237 TMEM33 TMEM35B TMEM45A TMPRSS13 TMSB4X TMSB4Y TMTC3 TNFAIP3 TNFAIP8 TNIP1 TNPO1 TNRC6A TNRC6B TPD52L1 TPST2 TPT1 TRAF3IP2 TRAK1 TRAM1 TRAPPC12 TRIM38 TRIM4 TRIM47 TRIM5 TRIM56 TRIM65 TRIM69 TRMT13 TRPS1 TSFM TST TTC5 TUBA1A TULP4 TXNRD1 UACA UBE2D3 UBE2E2 UBE2G1 UBE2H UBE2I UBE2M UBE3A UBN2 UBR2 UBTD2 UEVLD UGP2 ULK3 UQCRB UQCRC2 URGCP USF3 USO1 USP2 USP40 USP47 USP6NL USPL1 UTY VAMP4 VAPA VCAN VDAC1 VEGFA VMA21 VMO1 VN1R2 VPS13B VTI1A VWA3A VWF WASL WDFY2 WDR1 WDR33 WDR45 WRAP73 WWTR1 XRN1 XYLT1 YAP1 YBX3 YIF1B YIPF2 YWHAZ ZBTB1 ZC3H4 ZC3H7B ZDHHC3 ZDHHC7 ZFAND2A ZFAND6 ZFP30 ZMAT2 ZMPSTE24 ZNF141 ZNF17 ZNF267 ZNF276 ZNF281 ZNF3 ZNF410 ZNF426 ZNF487 ZNF587 ZNF589 ZNF609 ZNF621 ZNF66 ZNF691 ZNF706 ZNF765 ZNF800 ZSCAN5A ZXDC
Column: srep22745-s6.xls-c-Table_S5_DAVID_analysis_results_with_the_unique_genes_from_the_comparison_of_our_data_SG_with_Li_et_al_RNAseq_study_full_thickness_biopsies
Caption: Supplementary dataset 5

Genes (514): AADAC AAMDC ABCA12 ABCA5 ABHD5 ACOX1 ACP1 ACP3 ACP5 ACTR1A ACTR2 ACTR3 ADAP2 ADGRL2 ADRB2 AKR1B10 AKTIP ALAS1 ALDH1A3 ALDH3B2 ALDH5A1 ALG13 ALOX12B ALOXE3 AMD1 ANGPTL4 ANXA9 AP2S1 APOE APOL1 APOL6 ARAP2 ARF4 ARG1 ARG2 ARL1 ARL5A ARPC1A ARSF ASL ASPA ATOX1 ATP10B ATP12A ATP1B1 ATP5F1C ATP6V0B ATP6V0D1 ATP6V1G1 AZGP1 BDH1 BGN BLMH BLNK BMAL2 BNIP3 BZW1 C14orf132 C6orf62 CALML3 CALML5 CANX CARHSP1 CASP1 CAV1 CCL20 CCL27 CCNB1 CCND1 CD164 CD24 CD36 CD55 CDH3 CDSN CEACAM6 CENPN CFLAR CH25H CHI3L1 CHI3L2 CKAP4 CLCA2 CLCN3 CLDN8 CLEC7A CLN8 CLPX CNDP2 CNIH4 CNN3 COBL COL21A1 CRABP2 CRCT1 CREBZF CRIP1 CRISP3 CSTB CTSA CTSB CTSC CTSL CWH43 CXCL13 CXCL14 CXCL8 CXCR4 CYB5R2 CYB5R4 CYCS CYP2C18 CYP39A1 DCN DCTN5 DDOST DDX3X DDX60 DENND2D DHCR7 DHRS7 DIO2 DMD DNAJA2 DNAJB6 DSC2 DSG3 DUSP6 ECHDC1 ECM2 EGR3 EHD1 EHD4 EHF EIF4A1 EIF4E EIF5 EIF5A ELF5 ELOVL1 ELOVL4 EMG1 ENO1 EPB41L4B EPHX3 EREG ERP44 ESRP1 ESRP2 ETHE1 FABP5 FAM13A FAM162A FBLN1 FGFBP1 FLG FOSL2 FUT3 GALNT6 GAPDH GAS1 GATA3 GBP1 GDPD3 GGCT GGCX GGH GID8 GINS3 GK GLRX GLRX3 GLTP GLUL GM2A GNA15 GNAI3 GOLT1B GORASP2 GOSR2 GOT1 GOT2 GPLD1 GPR137B GPX3 GRPEL1 GZMB HAL HBEGF HERC6 HIF1A HIGD1A HK2 HMOX1 HNRNPA3 HPSE HSD17B2 HSPA4L HSPA8 HSPB8 HYAL4 ID1 IDE IDH3A IFI27 IFI44 IFI6 IFIT1 IFITM1 IFNGR1 IGFBP5 IL11RA IL13RA1 IL33 IL4R ILRUN INA IRF7 ISG15 ITM2A IVL KCNJ15 KIF13B KLF9 KLK10 KLK13 KLK5 KLK7 KLK8 KPNA2 KPNA4 KRT16 KRT17 KRT23 KRT31 KRT6A KRT6B KYNU LAD1 LAMA3 LAMB4 LAMC2 LAMP2 LAP3 LCN2 LEPR LEPROTL1 LGALS8 LIPA LRP4 LRRC59 LRRC8B LSM5 LUC7L3 LYPLA1 MANF MAP3K8 MAPK13 MAPKAPK3 MCL1 MCTS1 ME1 MECOM MED8 MEGF6 MID1 MINPP1 MLX MMP12 MPHOSPH6 MPZL2 MRPL13 MRPL15 MRPL19 MRPL42 MRPS15 MRPS7 MSRB1 MTCH2 MTHFD2 MX1 MXRA5 NAMPT NAV3 NCBP2 NCK1 NES NLRX1 NMI NOD2 NOLC1 NPHP4 NRIP1 NUDT4 OAS1 OASL OLFM1 ORMDL2 OTUB2 P4HB PAFAH1B1 PAMR1 PCLAF PCMT1 PCSK6 PDE4DIP PDGFA PDIA6 PDXK PDZK1IP1 PEX13 PEX3 PGAM1 PGD PGK1 PGM3 PHB1 PHF3 PHLDA2 PI3 PIGF PLA2G3 PLAT PLBD1 PLCG2 PLLP PLSCR1 PMP22 POF1B POLB POLR3G PON2 POSTN PPIB PPIC PPIF PPP2R1B PRDX1 PREPL PRSS3 PSMA3 PSMA5 PSMA7 PSMB3 PSMB5 PSMB6 PSMC4 PSMD11 PSME2 PTGER3 PTP4A1 PTPRE PXMP4 PYCARD QSOX1 RAB11A RAB1A RAB25 RAB31 RAB38 RAB5IF RABGGTA RAI14 RAN RBM47 RDH16 RER1 RETREG1 RGS1 RGS20 RHCG RIGI RIT1 RNASEH1 RNF170 RPL31 RSU1 S100A12 S100A7 S100A8 S100A9 S100P SAR1A SAR1B SCD SCNN1A SCO2 SELENOT SERPINB1 SERPINB13 SERPINB3 SERPINB4 SERPINB7 SERPINB8 SERPINB9 SFT2D2 SGK1 SGPL1 SH3BGRL3 SLC11A2 SLC15A1 SLC16A1 SLC23A2 SLC31A1 SLC35B1 SLC39A2 SLC39A6 SLC5A1 SLC61A1 SLC6A14 SLC7A11 SLPI SLURP1 SMOX SNRPD1 SOD2 SORBS1 SORT1 SP110 SPAG1 SPCS3 SPINK5 SPRR1A SPRR1B SPSB3 SPTLC2 SQLE SQOR SRGN SSR1 STAT1 STAT3 STEAP4 STS SUB1 SUCO SULT2B1 SYK SYNCRIP SYNE1 TACC1 TACC2 TCEAL9 TCN1 TGFA TGFBI TGM1 TGM3 TIGAR TIMM17A TIMP3 TJP1 TJP2 TLE3 TM4SF1 TM7SF2 TM9SF1 TMBIM6 TMCC1 TMED10 TMED5 TMEM135 TMEM165 TMEM185B TMEM40 TMEM45A TMEM51 TMOD3 TMPRSS11D TMPRSS4 TNFSF10 TNIP3 TPBG TPD52L1 TPI1 TRAPPC3 TRIM16 TRIM22 TSC22D3 TSLIG2 TSLIG3A TSPAN6 TST TTC39A TUBB6 TUBG1 TUT4 TXNDC9 TYMP UBE2I UBE2L6 UBE2N UBXN4 UCHL3 UGCG UNC93A UPP1 UQCRC2 USP18 VEGFA VNN1 VRK2 WARS1 WDR1 WEE1 WNT5A WWC1 YME1L1 ZBTB20 ZC3H12A ZNF274 ZNF415 ZNF43 ZNF652
Column: srep22745-s6.xls-d-Table_S5_DAVID_analysis_results_with_the_intersect_genes_from_comparisons_of_our_data_SG_with_Mitsui_et_al_micro_array_study_microdissection_epidermis
Caption: Supplementary dataset 5

Genes (98): AASS ACP1 ACTR2 ACTR3 ADAMDEC1 ADH1B ADIRF APOBEC3B APOD ARF4 C3 C6orf62 CCNG2 CD164 CD2 CD24 CD48 CD83 CDC50A CLEC3B CNOT6 CTSB CXCL1 CXCL13 CYLD DAPP1 DCN DDX21 DERL1 DNAJA1 DUSP2 DUSP5 EPB41L4B ERGIC2 FAXDC2 FBLN1 GCH1 GOT1 GZMB H2AJ HMMR HSPA4L IDE IFNGR1 IL1R2 IL7R INHBA ISLR ITGAM KLRB1 KYNU LAP3 LEPR LITAF LSM5 MAP2K3 MCL1 MED21 MED28 MEMO1 MREG MRS2 NAMPT PCLAF PLAT PLEK POSTN PPL PPP2R5C PPT2 PSMC2 PSMD12 PTPN2 PTPN22 RGS1 RNASEH1 RPN2 SAMSN1 SCD SCNN1A SDC2 SGPL1 SLA SOD2 SRGN STAT1 STEAP4 TANK TDG TFPI TMEM185B TNFAIP8 TPD52L1 TSPAN6 TUBG1 UTP3 WDR1 ZNF415
Column: srep22745-s6.xls-e-Table_S5_DAVID_analysis_results_with_the_intersect_genes_from_comparisons_of_our_data_SG_with_Mitsui_et_al_micro_array_study_microdissection_dermis
Caption: Supplementary dataset 5

Paper: PMC4792137 (part 1 of 7)
